Paper: PMC11576920
Source: Rummagene, which extracts columns of genes from supplementary tables. Genes are given as human symbols even where the study used another organism, and not in the table's order.

Column: OncolRes-32-51569.nxml-Table_1-Gene
Genes (9): AKT3, BAX, CASP9, MAP2K1, MAPK1, MAPK3, MET, MMP9, PIK3CA
